Source: Rummagene, which extracts columns of genes from supplementary tables. Genes are given as human symbols even where the study used another organism, and not in the table's order.

Genes (12): CREB3L1, FKBP10, IFITM5, MBTPS1, MBTPS2, PLS3, SERPINF1, SERPINH1, SPARC, TENT5A, TMEM38B, WNT1
Column: v1.xml-Table_1-Acronym

Paper: PMC7384889
